Paper: PMC8551916
Source: Rummagene, which extracts columns of genes from supplementary tables. Genes are given as human symbols even where the study used another organism, and not in the table's order.

Column: Table_1.docx-2-Gene_ID
Caption: gastrointestinal surgery, and history of other mental disorders. The patient characteristics are shown in **Supplementary Table 1**  Click here for additional data file
Genes (13): CEBPD CXCL5 TMEM40 S100A9 SAA2 CXCL1 PABPC1L MYH4 IL22 HILPDA KRT83 CNBD2 S100A8

Column: Table_1.docx-3-Gene_ID
Caption: gastrointestinal surgery, and history of other mental disorders. The patient characteristics are shown in **Supplementary Table 1**  Click here for additional data file
Genes (20): TOP2A MYO7B ZBTB40 SYT15 ANO7 KIF14 CX3CR1 CLSPN KNTC1 B4GALNT2 NCAPD2 TMEM94 MUC2 TICRR FANCD2 INTS3 CBFA2T3 TENM4 RTN4R SPIB
